Gene lists read by software from the paper's tables and supplementary files (Rummagene). Names were converted to human gene symbols, whatever the organism studied; row order is not kept.

Genes (373): ABRACL, ACAP1, ACTB, ACTG1, ACTR3, AHNAK, ALDOA, ANAPC16, ANKRD12, ANP32B, ANXA1, ANXA2, ANXA6, APRT, ARF1, ARHGAP15, ARHGDIA, ARHGDIB, ARL6IP5, ARLN, ARPC1B, ARPC2, ARPC3, ARPC5, ATP5F1A, ATP5F1B, ATP5F1E, ATP5IF1, ATP5MC2, ATP5MC3, ATP5ME, ATP5MF, ATP5MG, ATP5MJ, ATP5MK, ATP5PB, ATP5PD, ATP5PF, ATP6V0E1, ATP6V1G1, B2M, BCAP31, BIN1, BIN2, BRK1, BTF3, BTG1, C11orf58, C12orf57, C19orf53, C9orf78, CALM1, CALM2, CALR, CAP1, CAPZB, CCL5, CCND3, CCNI, CD2, CD247, CD27, CD37, CD3D, CD3E, CD3G, CD44, CD48, CD52, CD53, CD69, CD74, CD99, CDC37, CDC42, CFL1, CHCHD2, CHURC1, CIB1, CIRBP, CLIC1, CNBP, CNN2, COMMD6, CORO1A, COX4I1, COX5B, COX6A1, COX6B1, COX6C, COX7A2, COX7C, COX8A, COXFA4, CRIP1, CSDE1, CSTB, CUTA, CXCR4, CYBA, CYTIP, DAD1, DAZAP2, DBI, DDIT4, DDX24, DDX5, DNAJB1, EDF1, EEF1A1, EEF1B2, EEF1D, EEF1G, EEF2, EID1, EIF1, EIF3D, EIF3E, EIF3F, EIF3G, EIF3H, EIF3K, EIF3L, EIF3M, EIF4A2, EIF4B, EIF4G2, ELOB, EMP3, ENO1, EPC1, ERP29, EVL, EZR, FAU, FLT3LG, FTH1, FTL, FUS, FXYD5, FYB1, GABARAP, GAPDH, GIMAP4, GIMAP7, GMFG, GPSM3, GPX4, GSTK1, H2AZ1, H3-3A, H3-3B, H4C3, HCLS1, HCST, HIGD2A, HINT1, HLA-A, HLA-B, HLA-C, HLA-E, HLA-F, HMGB1, HMGN2, HNRNPA1, HNRNPA2B1, HNRNPA3, HNRNPC, HNRNPDL, HNRNPF, HNRNPK, HSP90AA1, HSP90AB1, HSP90B1, HSPA8, ICAM3, IFITM1, IFITM2, IL2RG, IL32, IL7R, ISG20, ITGB1, ITGB2, ITM2A, ITM2B, JUNB, KLF6, KMT2E, KRTCAP2, LAMTOR4, LAPTM5, LAT, LCK, LCP1, LCP2, LDHA, LDHB, LEPROTL1, LGALS1, LIMD2, LITAF, LSM7, LSP1, LTB, LY6E, MBNL1, MICOS10, MIF, MORF4L1, MRPS21, MSN, MYH9, MYL12A, MYL12B, MYL6, N4BP2L2, NACA, NAP1L1, NDUFA1, NDUFA13, NDUFA3, NDUFB11, NDUFB2, NDUFB4, NDUFB9, NDUFS5, NEDD8, NME2, NOP53, NOSIP, NPM1, NSA2, NUCLEOLIN, OAZ1, OCIAD2, OST4, PA2G4, PABPC1, PARK7, PCBP2, PEBP1, PFDN5, PFN1, PGK1, PKM, PLAAT4, PLP2, PNISR, PNRC1, POLR2L, PPDPF, PPIA, PPIB, PPP1CA, PRDX1, PRDX2, PRMT2, PRR13, PRRC2C, PSMA7, PSMB1, PSMB10, PSMB8, PSMB9, PSME1, PSME2, PTGES3, PTMA, PTPRC, PTPRCAP, RAC2, RACK1, RAN, RBM3, RBM39, RHOA, RIPOR2, RNASEK, RNF213, RSL1D1, RSL24D1, S100A10, S100A11, S100A4, S100A6, SAP18, SARAF, SEC61B, SEC61G, SEC62, SELENOH, SELENOW, SELL, SERBP1, SERF2, SF1, SF3B2, SH3BGRL3, SKP1, SLC25A3, SLC25A5, SLC25A6, SNRPD2, SNRPG, SNU13, SOD1, SON, SPCS1, SPOCK2, SRGN, SRP14, SRP9, SRRM1, SRSF3, SRSF5, SRSF7, SSBP1, SSR2, SSR4, ST13, STK4, SUB1, SUMO2, TAGLN2, TBCA, TECR, TLE5, TMA7, TMBIM6, TMEM258, TMEM50A, TMEM59, TMSB10, TMSB4X, TOMM20, TOMM7, TPI1, TPM3, TPT1, TRAF3IP3, TRAPPC1, TRMT112, TSC22D3, TSPO, TSTD1, TUBA1B, TUBB, TXNIP, UBA52, UBB, UBC, UBE2D3, UBL5, UBXN1, UCP2, UQCR10, UQCR11, UQCRB, UQCRH, UXT, VAMP8, VIM, VPS28, WDR83OS, WIPF1, XRCC6, YBX1, YWHAB, YWHAZ, ZFP36, ZFP36L1, ZFP36L2
Column: NIHMS1780000-supplement-Data_S2.xlsx-CD4_Tcells-Unnamed_0
Caption: CD4+ T cells as the most transcriptionally altered immune cell subtype (Fig. 2C and **Data S2**)

Genes (355): ACAP1, ACTB, ACTG1, AHNAK, ALDOA, ALOX5AP, ANAPC16, ANKRD12, ANXA1, ANXA2, ANXA6, APRT, ARF1, ARHGDIA, ARHGDIB, ARL6IP5, ARLN, ARPC1B, ARPC2, ARPC3, ATP5F1B, ATP5F1E, ATP5IF1, ATP5MC2, ATP5MC3, ATP5ME, ATP5MF, ATP5MG, ATP5MJ, ATP5MK, ATP5PD, ATP5PF, ATP6V0E1, ATP6V1G1, B2M, BIN2, BRK1, BTF3, BTG1, BUB3, C11orf58, C12orf57, C19orf53, C9orf78, CALM1, CALM2, CALR, CAP1, CAPZB, CCL4, CCL5, CCND3, CCNI, CD2, CD247, CD27, CD37, CD3D, CD3E, CD3G, CD44, CD48, CD52, CD53, CD69, CD7, CD74, CD8A, CD8B, CD99, CDC37, CDC42, CFL1, CHCHD2, CIB1, CIRBP, CLEC2B, CLIC1, CMC1, CNBP, CNN2, COMMD6, CORO1A, COX4I1, COX5B, COX6A1, COX6B1, COX6C, COX7A2, COX7C, COX8A, COXFA4, CRIP1, CSDE1, CST7, CSTB, CTSW, CUTA, CXCR4, CYBA, CYTIP, DAZAP2, DBI, DDX24, DDX5, DNAJB1, EDF1, EEF1A1, EEF1B2, EEF1D, EEF1G, EEF2, EID1, EIF1, EIF3E, EIF3F, EIF3G, EIF3H, EIF3K, EIF3L, EIF4A2, EIF4B, ELOB, EMP3, ENO1, ERP29, EVL, EZR, FAU, FTH1, FTL, FUS, FXYD5, FYB1, FYN, GABARAP, GAPDH, GIMAP4, GIMAP7, GMFG, GPSM3, GPX4, GSTK1, GSTP1, GUK1, GZMA, GZMK, GZMM, H2AZ1, H3-3A, H3-3B, HCLS1, HCST, HIGD2A, HINT1, HLA-A, HLA-B, HLA-C, HLA-DPA1, HLA-DPB1, HLA-DRB1, HLA-E, HLA-F, HMGB1, HMGB2, HMGN2, HNRNPA1, HNRNPA2B1, HNRNPA3, HNRNPC, HNRNPDL, HNRNPK, HSP90AA1, HSP90AB1, HSP90B1, HSPA8, ICAM3, IFITM1, IFITM2, IL2RG, IL32, IL7R, ISG20, ITGB2, ITM2A, ITM2B, JUNB, KMT2E, KRTCAP2, LAMTOR4, LAPTM5, LAT, LCK, LCP1, LDHA, LDHB, LEPROTL1, LGALS1, LIMD2, LITAF, LSM7, LSP1, LY6E, LYAR, MBNL1, MIF, MORF4L1, MSN, MT2A, MYH9, MYL12A, MYL12B, MYL6, NACA, NDUFA1, NDUFA13, NDUFA3, NDUFB11, NDUFB2, NDUFB4, NDUFB9, NDUFS5, NEDD8, NKG7, NOP53, NPM1, NSA2, NUCLEOLIN, OAZ1, OST4, PABPC1, PAIP2, PARK7, PCBP2, PDCD4, PET100, PFDN5, PFN1, PGK1, PKM, PLAAT4, PLP2, PNISR, PNRC1, POLR2L, PPDPF, PPIA, PPIB, PPP1CA, PPP2R5C, PRDX1, PRF1, PRR13, PRRC2C, PSMA7, PSMB1, PSMB10, PSMB8, PSMB9, PSME1, PSME2, PTGES3, PTMA, PTPRC, PTPRCAP, RABAC1, RAC2, RACK1, RAN, RBM3, RBM39, RHOA, RNASEK, RNF213, S100A10, S100A11, S100A4, S100A6, SAP18, SARAF, SEC61B, SEC61G, SEC62, SELENOW, SERF2, SF1, SF3B2, SH3BGRL3, SKP1, SLC25A3, SLC25A5, SLC25A6, SNRPD2, SNU13, SOD1, SON, SPCS1, SPOCK2, SRGN, SRP14, SRRM1, SRSF3, SRSF5, SRSF7, SSR2, SSR4, STK4, SUB1, SUMO2, TAGLN2, TC2N, TECR, TLE5, TMA7, TMBIM6, TMEM258, TMEM50A, TMEM59, TMSB10, TMSB4X, TOMM20, TOMM7, TPI1, TPM3, TPT1, TRAF3IP3, TRAPPC1, TRIR, TRMT112, TSC22D3, TUBA4A, TXNIP, UBA52, UBB, UBC, UBE2D3, UBL5, UBXN1, UCP2, UQCR10, UQCR11, UQCRB, UQCRH, UXT, VAMP8, VIM, VPS28, WDR83OS, WIPF1, XRCC6, YBX1, YWHAB, YWHAZ, ZFP36, ZFP36L2
Column: NIHMS1780000-supplement-Data_S2.xlsx-CD8_Tem-Unnamed_0
Caption: CD4+ T cells as the most transcriptionally altered immune cell subtype (Fig. 2C and **Data S2**)

Genes (414): ACAP1, ACTB, ACTG1, ACTR3, AHNAK, ALDOA, ALOX5AP, ANAPC16, ANKRD12, ANXA1, ANXA2, ANXA6, APOBEC3G, APRT, ARF1, ARHGAP15, ARHGDIA, ARHGDIB, ARL6IP5, ARLN, ARPC1B, ARPC2, ARPC3, ARPC5, ATP5F1A, ATP5F1B, ATP5F1E, ATP5IF1, ATP5MC2, ATP5MC3, ATP5ME, ATP5MF, ATP5MG, ATP5MJ, ATP5MK, ATP5PB, ATP5PD, ATP5PF, ATP6V0E1, ATP6V1G1, B2M, BCAP31, BIN1, BIN2, BRK1, BSG, BST2, BTF3, BTG1, BUB3, C11orf58, C12orf57, C19orf53, C9orf78, CALM1, CALM2, CALR, CAP1, CAPZB, CCL5, CCND3, CCNI, CD2, CD247, CD37, CD3D, CD3E, CD3G, CD44, CD48, CD52, CD53, CD63, CD69, CD7, CD74, CD96, CD99, CDC37, CDC42, CFL1, CHCHD2, CIB1, CIRBP, CKLF, CLEC2B, CLIC1, CNBP, CNN2, COMMD6, COPE, COPS9, CORO1A, COX4I1, COX5B, COX6A1, COX6B1, COX6C, COX7A2, COX7B, COX7C, COX8A, COXFA4, CRIP1, CSDE1, CST7, CSTB, CTSC, CTSW, CUTA, CXCR3, CXCR4, CYBA, CYTIP, DAD1, DAZAP2, DBI, DDIT4, DDX5, DHRS7, DRAP1, EDF1, EEF1A1, EEF1B2, EEF1D, EEF1G, EEF2, EID1, EIF1, EIF3E, EIF3F, EIF3G, EIF3H, EIF3K, EIF3L, EIF4A2, EIF4B, EIF4G2, ELOB, EMB, EMP3, ENO1, EPC1, ERP29, ETS1, EVL, EZR, FAU, FIS1, FTH1, FTL, FUS, FXYD5, FYB1, GABARAP, GAPDH, GIMAP4, GIMAP7, GMFG, GNG5, GNLY, GPSM3, GPX4, GSTK1, GSTP1, GUK1, GZMA, GZMK, GZMM, H2AZ1, H3-3A, H3-3B, H4C3, HCLS1, HCST, HIGD2A, HINT1, HLA-A, HLA-B, HLA-C, HLA-E, HLA-F, HMGB1, HMGN2, HMGN3, HNRNPA0, HNRNPA1, HNRNPA2B1, HNRNPA3, HNRNPC, HNRNPDL, HNRNPF, HNRNPK, HOPX, HSP90AA1, HSP90AB1, HSP90B1, HSPA5, HSPA8, ICAM3, ID2, IFITM1, IFITM2, IL16, IL2RG, IL32, IL7R, IQGAP1, ISG20, ITGB2, ITM2B, JAK1, KLF6, KLRB1, KLRD1, KMT2E, KRTCAP2, LAMTOR4, LAPTM5, LAT, LCK, LCP1, LCP2, LDHA, LDHB, LEPROTL1, LGALS1, LIMD2, LITAF, LSM7, LSP1, LY6E, LYAR, MBNL1, MICOS10, MIF, MORF4L1, MSN, MYH9, MYL12A, MYL12B, MYL6, N4BP2L2, NACA, NDUFA1, NDUFA13, NDUFA3, NDUFB1, NDUFB11, NDUFB2, NDUFB9, NDUFS5, NEDD8, NHERF1, NKG7, NME2, NOP53, NPM1, NSA2, NUCLEOLIN, OAZ1, OCIAD2, OST4, PA2G4, PABPC1, PAIP2, PARK7, PAXX, PCBP2, PDCD4, PEBP1, PET100, PFDN5, PFN1, PGK1, PKM, PLAAT4, PLP2, PNISR, PNRC1, POLR2L, PPDPF, PPIA, PPIB, PPP1CA, PRDX5, PRF1, PRMT2, PRR13, PRRC2C, PSAP, PSMA7, PSMB1, PSMB10, PSMB8, PSMB9, PSME1, PSME2, PTGES3, PTMA, PTPRC, PTPRCAP, RABAC1, RAC2, RACK1, RAN, RAP1B, RBM3, RBM39, RBM8A, RHOA, RNASEK, RNF213, RSL24D1, RWDD1, S100A10, S100A11, S100A4, S100A6, SAP18, SARAF, SEC61B, SEC61G, SEC62, SELENOH, SELENOW, SEM1, SERBP1, SERF2, SF1, SF3B2, SH3BGRL, SH3BGRL3, SKAP1, SKP1, SLC25A3, SLC25A5, SLC25A6, SNRPD2, SNRPN, SNU13, SOD1, SON, SP100, SPCS1, SPCS2, SPOCK2, SRGN, SRP14, SRP9, SRRM1, SRSF3, SRSF5, SRSF7, SSR2, SSR4, ST13, STK17A, STK17B, STK4, SUB1, SUMO2, TAGLN2, TBCA, TC2N, TLE5, TMA7, TMBIM6, TMEM258, TMEM50A, TMEM59, TMSB10, TMSB4X, TOMM20, TOMM7, TPI1, TPM3, TPT1, TRAF3IP3, TRAPPC1, TRIR, TRMT112, TSC22D3, TSPO, TSTD1, TUBA1B, TUBB, TXNIP, UBA52, UBB, UBC, UBE2D3, UBL5, UBXN1, UCP2, UQCR10, UQCR11, UQCRB, UQCRH, UQCRQ, UXT, VAMP2, VAMP8, VIM, VPS28, WDR83OS, WIPF1, XRCC6, YBX1, YWHAB, YWHAZ, ZFP36, ZFP36L1, ZFP36L2
Column: NIHMS1780000-supplement-Data_S2.xlsx-CD8_GNLY-Unnamed_0
Caption: CD4+ T cells as the most transcriptionally altered immune cell subtype (Fig. 2C and **Data S2**)

Genes (531): ACTB, ACTG1, ACTR2, ACTR3, ADAM28, ADISSP, AHNAK, AIF1, AKAP13, AKR1A1, AKR1B1, ALDH2, ALDOA, ALOX5AP, ANAPC11, ANAPC16, ANXA1, ANXA2, ANXA5, AP2M1, AP2S1, APEX1, APH1A, APRT, ARF1, ARHGDIB, ARL6IP5, ARLN, ARPC1B, ARPC2, ARPC3, ARPC5, ARRB2, ATP5F1A, ATP5F1B, ATP5F1C, ATP5F1E, ATP5MC1, ATP5MC2, ATP5MC3, ATP5ME, ATP5MF, ATP5MG, ATP5MJ, ATP5MK, ATP5PB, ATP5PD, ATP5PF, ATP6V0B, ATP6V0D1, ATP6V0E1, ATP6V1F, ATP6V1G1, B2M, BANF1, BASP1, BID, BLOC1S6, BNIP3L, BRK1, BST2, BTF3, C11orf58, C19orf53, C1orf162, CALM1, CALM2, CAP1, CAPG, CAPZA2, CAPZB, CAT, CCDC88A, CCNI, CD1C, CD1E, CD302, CD33, CD37, CD4, CD63, CD68, CD74, CD83, CD86, CDC37, CDC42, CDKN1A, CELF2, CFL1, CHCHD2, CIAO2A, CIAO2B, CIB1, CIITA, CIRBP, CKLF, CLEC10A, CLEC4A, CLEC7A, CLIC1, CMTM6, CNBP, CNN2, CNPPD1, CNPY3, COMMD6, COMT, COPE, CORO1A, COX4I1, COX5B, COX6A1, COX6B1, COX6C, COX7A2, COX7B, COX7C, COX8A, COXFA4, CPVL, CREM, CSDE1, CSF1R, CSF2RA, CSF3R, CSNK2B, CST3, CSTB, CTSB, CTSH, CTSS, CX3CR1, CXCL16, CYBA, DAZAP2, DBI, DDAH2, DDIT4, DDOST, DDX5, DNAJC15, DRAP1, DYNLL1, EDF1, EEF1A1, EEF1B2, EEF1D, EEF1G, EEF2, EID1, EIF1, EIF3D, EIF3E, EIF3F, EIF3G, EIF3H, EIF3K, EIF3L, EIF3M, EIF4A1, EIF4B, ELOB, ELOVL1, ELOVL5, EMP3, ENO1, ENTPD1, ENY2, ERCC1, ERGIC3, ERP29, ETS2, EZR, FAU, FBL, FCER1A, FCER1G, FCGR2A, FCGR2B, FCGRT, FDFT1, FGL2, FIS1, FKBP1A, FOS, FTH1, FTL, FXYD5, GABARAP, GAPDH, GAPT, GCA, GDI2, GLIPR1, GLIPR2, GMFG, GNAI2, GNG10, GNG5, GPAT3, GPSM3, GPX4, GRN, GSN, GSTP1, H2AZ1, H3-3A, H3-3B, H4C3, HACD4, HADHA, HCK, HCLS1, HCST, HERPUD1, HEXA, HIF1A, HIGD2A, HINT1, HLA-A, HLA-B, HLA-C, HLA-DMA, HLA-DMB, HLA-DOA, HLA-DPA1, HLA-DPB1, HLA-DQA1, HLA-DQA2, HLA-DQB1, HLA-DQB2, HLA-DRA, HLA-DRB1, HLA-DRB5, HLA-E, HMGB1, HMGN2, HMGN3, HNRNPA1, HNRNPA2B1, HNRNPA3, HNRNPC, HNRNPDL, HNRNPK, HSBP1, HSD17B11, HSP90AA1, HSP90AB1, HSP90B1, HSPA8, HSPB1, IFI30, IFITM2, IFITM3, IFNGR1, IGFLR1, IGSF6, IL13RA1, IL18, IL1R2, IQGAP1, ITGB2, ITM2B, JAML, JUNB, KCTD12, KDELR1, KRTCAP2, LAMTOR1, LAMTOR2, LAMTOR4, LAP3, LAPTM4A, LAPTM5, LAT2, LCP1, LDHA, LGALS1, LGALS3, LGALS9, LIMD2, LIMS1, LITAF, LSM7, LSP1, LST1, LTAP1, LY86, LYZ, M6PR, MACROH2A1, MAN2B1, MAP3K8, MAT2A, MBNL1, MDH2, MEF2C, MICOS13, MIF, MLF2, MNDA, MORF4L1, MS4A6A, MS4A7, MSN, MTDH, MYL12A, MYL12B, MYL6, NACA, NAGA, NAGK, NAP1L1, NCF2, NDUFA1, NDUFA13, NDUFA6, NDUFB1, NDUFB11, NDUFB2, NDUFB4, NDUFB5, NDUFS8, NEDD8, NME2, NOP10, NPC2, NPM1, NR4A2, NSA2, NUCLEOLIN, OAZ1, OGFRL1, OST4, OSTC, OXA1L, PABPC1, PAK1, PARK7, PARVG, PCBP2, PEA15, PEBP1, PFDN5, PFN1, PGK1, PILRA, PKIB, PKM, PLAUR, PLCB2, PLD4, PLEK, PLP2, PLSCR1, PLXDC2, PNISR, POLD4, POLR2E, POLR2L, POMP, POU2F2, PPIA, PPIB, PPP1CA, PPT1, PRCP, PRDX3, PRDX5, PRDX6, PRKAR1A, PRR13, PSAP, PSMA7, PSMB1, PSMB3, PSMB6, PSME1, PSME2, PTGES3, PTMA, PTPN6, PTPRC, PTPRE, PTRHD1, PYCARD, RAB31, RAB5C, RAB7A, RACK1, RAN, RASSF4, RBIS, RBM3, RBM39, RBPJ, RBX1, REEP5, REL, RGS10, RGS2, RHOA, RHOC, RHOG, RILPL2, RNASE6, RNASEK, RNASET2, RNF7, RNH1, ROMO1, RSL1D1, RTRAF, S100A10, S100A11, S100A4, S100A6, SAMHD1, SAP18, SARAF, SAT1, SCAMP2, SCNM1, SDCBP, SEC11A, SEC61B, SELENOH, SEM1, SERBP1, SERF2, SERP1, SERPINA1, SERPINB1, SET, SF3B2, SFT2D1, SGK1, SH3BGRL, SH3BGRL3, SKP1, SLC25A3, SLC25A5, SLC25A6, SMDT1, SMIM26, SNAP23, SNRPC, SNRPD2, SNRPG, SNU13, SON, SPCS1, SPI1, SPINT2, SRGN, SRP14, SRSF3, SRSF5, SRSF7, SSR1, SSR2, SSR3, SSR4, ST13, STK4, STMP1, STX7, SUB1, SUMO2, SUPT4H1, SYNGR2, TAGLN2, TALDO1, TBCA, TBXAS1, TCF25, TGFBI, TIMP1, TKT, TMA7, TMBIM6, TMEM109, TMEM14C, TMEM219, TMEM258, TMEM59, TMSB10, TMSB4X, TNFSF13, TNFSF13B, TOMM7, TPI1, TPM3, TPP1, TPT1, TRAPPC1, TRMT112, TUBA1A, TUBA1B, TXN2, TXNIP, TYROBP, UBA52, UBB, UBC, UBE2D3, UBL5, UFC1, UQCR10, UQCR11, UQCRB, UQCRH, UQCRQ, UXT, VAMP8, VIM, VPS28, VPS35, VSIG4, WAS, WDR83OS, WSB1, YBX1, YWHAB, YWHAE, YWHAZ, ZFP36, ZFP36L1, ZFP36L2, ZNF385A
Column: NIHMS1780000-supplement-Data_S2.xlsx-Dendritic_Cells-Unnamed_0
Caption: CD4+ T cells as the most transcriptionally altered immune cell subtype (Fig. 2C and **Data S2**)

Genes (515): A2M, ABI3, ACTB, ACTG1, ACTR2, ACTR3, AGTRAP, AHNAK, AIF1, AKR1A1, ALDH2, ALDOA, ALOX5AP, ANAPC11, ANAPC16, ANP32A, ANXA1, ANXA2, ANXA5, AP2M1, AP2S1, APEX1, APLP2, APOC1, APOE, APRT, ARF1, ARHGDIA, ARHGDIB, ARL6IP4, ARLN, ARPC1B, ARPC2, ARPC3, ARPC5, ARRB2, ASAH1, ATP5F1A, ATP5F1B, ATP5F1C, ATP5F1E, ATP5MC2, ATP5MC3, ATP5ME, ATP5MF, ATP5MG, ATP5MJ, ATP5MK, ATP5PB, ATP5PD, ATP5PF, ATP6AP2, ATP6V0B, ATP6V0C, ATP6V0D1, ATP6V0E1, ATP6V1F, ATP6V1G1, B2M, BANF1, BLVRB, BNIP3L, BRK1, BST2, BTF3, BTG1, C19orf53, C1QA, C1QB, C1QC, C1orf162, C3AR1, C5AR1, CALM1, CALM2, CANX, CAP1, CAPG, CAPZA2, CAPZB, CARD16, CCDC88A, CCNI, CD14, CD163, CD33, CD37, CD4, CD53, CD63, CD68, CD74, CD86, CD9, CD99, CDC37, CDC42, CDKN1A, CFD, CFL1, CHCHD10, CHCHD2, CIAO2A, CIAO2B, CIRBP, CKLF, CLEC7A, CLIC1, CMTM6, CNBP, CNPY3, COMMD6, COMT, COPE, CORO1A, COTL1, COX4I1, COX5B, COX6A1, COX6B1, COX6C, COX7A2, COX7B, COX7C, COX8A, COXFA4, CPVL, CSDE1, CSF1R, CSF2RA, CSF3R, CSNK2B, CST3, CSTA, CSTB, CTSB, CTSH, CTSS, CXCL16, CYBA, CYBB, DAD1, DAZAP2, DBI, DDAH2, DDX5, DUSP1, DYNLL1, EDF1, EEF1A1, EEF1B2, EEF1D, EEF1G, EEF2, EID1, EIF1, EIF3D, EIF3E, EIF3F, EIF3G, EIF3H, EIF3K, EIF3L, EIF4A1, EIF4B, EIF4G2, ELOB, EMP3, ENO1, ENY2, ERGIC3, ERP29, EVI2B, F13A1, FAU, FCER1G, FCGBP, FCGR1A, FCGR2A, FCGR2B, FCGR3A, FCGRT, FGL2, FIS1, FKBP1A, FOS, FPR1, FTH1, FTL, FXYD5, FYB1, GABARAP, GAPDH, GDI2, GLIPR1, GLRX, GLUL, GMFG, GNAI2, GNG5, GPSM3, GPX4, GRN, GSN, GSTK1, GSTP1, H2AZ1, H3-3A, H3-3B, H4C3, HADHA, HCK, HCLS1, HCST, HERPUD1, HIF1A, HIGD2A, HINT1, HLA-A, HLA-B, HLA-C, HLA-DMA, HLA-DMB, HLA-DPA1, HLA-DPB1, HLA-DQA1, HLA-DQB1, HLA-DRA, HLA-DRB1, HLA-DRB5, HLA-E, HMGB1, HMGN2, HMGN3, HNRNPA1, HNRNPA2B1, HNRNPC, HNRNPDL, HNRNPK, HSBP1, HSD17B11, HSP90AA1, HSP90AB1, HSP90B1, HSPA8, HSPB1, IFI30, IFITM2, IFITM3, IFNGR1, IGSF6, IQGAP1, ITGAM, ITGB2, ITM2B, JUNB, KCTD12, KDELR1, KLF6, KRTCAP2, LAIR1, LAMTOR1, LAMTOR2, LAMTOR4, LAPTM4A, LAPTM5, LAT2, LDHA, LGALS1, LGALS3, LGALS9, LILRB2, LIPA, LITAF, LPAR6, LRP1, LSM7, LSP1, LST1, LTA4H, LTAP1, LY86, LYZ, MACROH2A1, MARCKS, MEF2C, MGAT1, MGST3, MICOS10, MICOS13, MIF, MNDA, MOB1A, MORF4L1, MS4A6A, MS4A7, MSN, MT2A, MTDH, MTHFD2, MYL12A, MYL12B, MYL6, MYO1F, NACA, NAP1L1, NCF2, NDUFA1, NDUFA13, NDUFA3, NDUFA6, NDUFB1, NDUFB11, NDUFB2, NDUFB4, NDUFB7, NDUFS5, NDUFS7, NEDD8, NME2, NOP10, NOP53, NPC2, NPM1, NSA2, NUCLEOLIN, OAZ1, OGFRL1, OS9, OST4, OXA1L, PABPC1, PARK7, PCBP2, PEA15, PFDN5, PFN1, PGD, PGK1, PGLS, PHPT1, PILRA, PKM, PLAUR, PLD3, PLSCR1, PLXDC2, PNRC1, POLD4, POLR2E, POLR2L, POMP, POU2F2, PPIA, PPIB, PPP1CA, PPT1, PRDX1, PRDX3, PRDX5, PRDX6, PRR13, PSAP, PSMA7, PSMB1, PSMB10, PSMB3, PSMB6, PSME1, PSME2, PTGES3, PTMA, PTPN6, PTPRC, PTPRE, PYCARD, RAB31, RAB5C, RAB7A, RAC1, RACK1, RAN, RBM3, RBM39, RBPJ, RBX1, REL, RGS10, RHOA, RHOB, RHOC, RHOG, RNASE6, RNASEK, RNASET2, RNF130, RNF181, RNF7, RNH1, RSL1D1, RTN4, S100A10, S100A11, S100A4, S100A6, SAMHD1, SAP18, SARAF, SAT1, SCAMP2, SDCBP, SEC11A, SEC61B, SELENOH, SEM1, SERBP1, SERF2, SERP1, SERPINA1, SERPINB1, SERPINB6, SET, SH3BGRL, SH3BGRL3, SKP1, SLC11A1, SLC25A3, SLC25A5, SLC25A6, SLC7A7, SNRPD2, SNU13, SON, SORL1, SPI1, SRGN, SRP14, SRSF3, SRSF5, SSR1, SSR2, SSR3, SSR4, ST13, SUB1, SUMO2, SUPT4H1, SYNGR2, TAGLN2, TALDO1, TBCA, TBXAS1, TCF25, TGFBI, TIMP1, TKT, TLN1, TMA7, TMBIM4, TMBIM6, TMEM14C, TMEM219, TMEM258, TMEM59, TMSB10, TMSB4X, TNFRSF1B, TNFSF13, TNFSF13B, TOMM7, TPI1, TPM3, TPP1, TPT1, TREM2, TRMT112, TSPO, TUBA1A, TUBA1B, TUBB, TXNIP, TYROBP, UBA52, UBB, UBC, UBE2D3, UBL5, UBXN1, UFC1, UQCR10, UQCR11, UQCRB, UQCRH, UQCRQ, UXT, VAMP8, VDAC2, VIM, VPS28, VPS29, VSIG4, VSIR, WAS, WASF2, WDR83OS, WSB1, YBX1, YWHAB, YWHAE, YWHAZ, ZEB2, ZFP36, ZFP36L1, ZFP36L2, ZNF106
Column: NIHMS1780000-supplement-Data_S2.xlsx-Monocytes-Unnamed_0
Caption: CD4+ T cells as the most transcriptionally altered immune cell subtype (Fig. 2C and **Data S2**)

Genes (410): ACAP1, ACTB, ACTG1, ACTR3, AHNAK, ALDOA, ANAPC16, ANKRD12, ANXA6, APMAP, APOBEC3G, APRT, ARF1, ARHGAP9, ARHGDIA, ARHGDIB, ARL4C, ARL6IP4, ARL6IP5, ARLN, ARPC1B, ARPC2, ARPC3, ARPC5, ATM, ATP5F1A, ATP5F1B, ATP5F1C, ATP5F1E, ATP5IF1, ATP5MC2, ATP5MC3, ATP5ME, ATP5MF, ATP5MG, ATP5MJ, ATP5MK, ATP5PB, ATP5PF, ATP6V0E1, ATP6V1G1, B2M, BBLN, BIN2, BRK1, BSG, BST2, BTF3, BTG1, BZW1, C11orf58, C12orf57, C19orf53, C1orf162, C9orf78, CALM1, CALM2, CALR, CAP1, CAPG, CAPZB, CCL5, CCND3, CCNI, CD164, CD2, CD247, CD300A, CD37, CD3E, CD44, CD48, CD52, CD53, CD63, CD69, CD7, CD74, CD99, CDC37, CDC42, CFL1, CHCHD2, CIRBP, CLEC2B, CLIC1, CMC1, CNBP, CNN2, COMMD6, CORO1A, COTL1, COX4I1, COX5B, COX6A1, COX6B1, COX6C, COX7A2, COX7C, COX8A, COXFA4, CRIP1, CST7, CTSC, CTSW, CUTA, CXCR3, CYBA, DAD1, DAZAP2, DBI, DDIT4, DDX17, DDX5, DHRS7, DOK2, DRAP1, EDF1, EEF1A1, EEF1B2, EEF1D, EEF1G, EEF2, EID1, EIF1, EIF3D, EIF3E, EIF3F, EIF3G, EIF3H, EIF3K, EIF3L, EIF4A1, EIF4A2, EIF4B, ELOB, EMP3, ENO1, EPC1, ERH, ERP29, EVL, FAU, FBL, FCER1G, FTH1, FTL, FUS, FXYD5, FYB1, GABARAP, GAPDH, GIMAP4, GIMAP7, GMFG, GNG5, GNLY, GPSM3, GPX4, GSTP1, GUK1, GYPC, GZMA, GZMK, GZMM, H2AZ1, H3-3A, H3-3B, H4C3, HCLS1, HCST, HIGD2A, HINT1, HLA-A, HLA-B, HLA-C, HLA-E, HLA-F, HMGB1, HMGN1, HMGN2, HMGN3, HNRNPA1, HNRNPA2B1, HNRNPA3, HNRNPC, HNRNPDL, HNRNPF, HNRNPK, HOPX, HSP90AA1, HSP90AB1, HSP90B1, HSPA8, ICAM3, ID2, IER2, IFITM1, IFITM2, IFITM3, IL16, IL2RB, IL2RG, IL32, IQGAP1, ITGB2, ITM2B, JAK1, KLRB1, KLRC1, KLRC3, KLRD1, KLRF1, KMT2E, KRTCAP2, LAMTOR4, LAPTM5, LCK, LCP1, LCP2, LDHA, LDHB, LIMD2, LITAF, LSM7, LSP1, LY6E, MATK, MBNL1, MBP, MIF, MORF4L1, MRPS21, MSN, MYL12A, MYL12B, MYL6, N4BP2L2, NACA, NAP1L1, NDUFA1, NDUFA13, NDUFA3, NDUFB2, NDUFB7, NDUFB9, NDUFS5, NEDD8, NFKBIA, NHERF1, NKG7, NME2, NOP53, NPM1, NSA2, NUCLEOLIN, OAZ1, OCIAD1, OST4, OSTF1, PA2G4, PABPC1, PARK7, PAXX, PCBP2, PDCD4, PDIA3, PFDN5, PFN1, PGK1, PHB2, PLAAT4, PLAC8, PNISR, PNRC1, POLR2L, PPDPF, PPIA, PPIB, PPP1CA, PRDX5, PRF1, PRMT2, PRR13, PRRC2C, PSMA7, PSMB1, PSMB10, PSMB8, PSMB9, PSME1, PSME2, PTGDR, PTGES3, PTMA, PTPRC, PTPRCAP, RABAC1, RAC2, RACK1, RAN, RAP1B, RBM3, RBM39, RBM8A, RCSD1, RHOA, RHOC, RNASEK, RNF213, RSL24D1, RSRP1, S100A10, S100A11, S100A4, S100A6, SAMD3, SAP18, SARAF, SEC11A, SEC61B, SEC61G, SELENOH, SELL, SERBP1, SERF2, SET, SF1, SF3B2, SH2D1B, SH3BGRL, SH3BGRL3, SKP1, SLC25A3, SLC25A5, SLC25A6, SNRPD2, SOD1, SON, SPCS1, SPCS2, SRGN, SRP14, SRP9, SRRM1, SRSF3, SRSF5, SRSF7, SSR2, SSR4, ST13, STK17A, STK4, SUB1, SUMO2, TAGLN2, TAPBP, TECR, THRAP3, TLN1, TMA7, TMBIM6, TMEM258, TMEM50A, TMEM59, TMIGD2, TMSB10, TMSB4X, TOMM7, TPI1, TPM3, TPST2, TPT1, TRAF3IP3, TRAPPC1, TRIR, TRMT112, TSC22D3, TSPO, TSTD1, TUBB, TXNIP, TYROBP, UBA52, UBB, UBC, UBE2D2, UBE2D3, UBL5, UBXN1, UCP2, UQCR10, UQCR11, UQCRB, UQCRH, UQCRQ, UXT, VAMP2, VAMP8, VIM, VPS28, WDR83OS, XBP1, XCL1, XCL2, YBX1, YWHAB, YWHAZ, ZFP36L1, ZFP36L2
Column: NIHMS1780000-supplement-Data_S2.xlsx-NK_Cells-Unnamed_0
Caption: CD4+ T cells as the most transcriptionally altered immune cell subtype (Fig. 2C and **Data S2**)

Paper: PMC9122025 (part 1 of 2)
